Paper: PMC13469967
Gene lists read by software from the paper's tables and supplementary files (Rummagene). Names were converted to human gene symbols, whatever the organism studied; row order is not kept.

Column: BLOODA_ADV-2025-019501-mmc2.xlsx-Sup_Table_S5-Unnamed_7
Genes (18): EGR2, NXF1, ATRX, NOTCH1, SF3B1, MYD88, ARID1A, RPS15, SPEN, KRAS, TP53, NRAS, USP28, KLHL6, ZNF292, NFKBIE, ARID1B, BIRC3
